Paper: PMC11439690
Gene lists read by software from the paper's tables and supplementary files (Rummagene). Names were converted to human gene symbols, whatever the organism studied; row order is not kept.

Column: fnut-11-1458912.nxml-Table_2-Gene_name
Genes (17): CAST CDC73 CXCR3 EGFR GAPDH HSPB1 IFIT1 IFIT3 IFIT5 IGF1 IGF1R MX1 NFE2L2 OAS1 OASL RPL4 SETD2
